Paper: PMC13633478
Source: Rummagene, which extracts columns of genes from supplementary tables. Genes are given as human symbols even where the study used another organism, and not in the table's order.

Column: v1.xml-Table_2-Gene
Genes (17): GAPDH, CCN2, LRP2, CUBN, TGFB1, AHSG, ACTA2, FAM20A, MGP, POSTN, TGFBR2, SPP1, COL3A1, TGFB2, COL1A1, FN1, FAM20C
